Paper: PMC4537205
Source: Rummagene, which extracts columns of genes from supplementary tables. Genes are given as human symbols even where the study used another organism, and not in the table's order.

Column: pone.0135463.s006.docx-0-CD34_cells
Caption: microarray analysis in CD34+ cells and observed values were presented as mean difference in **S6 Table**  Gene expression previously determined by proteomic studies in CD34+ cells of MPNs, analyzed by microarray.(DOCX)  Click here for additional data file
Genes (195): ANXA5, MNDA, S100A8, REEP5, ARPC5, RAN, CAND1, TF, HNRNPD, MIF, ITGA2B, STT3B, GLRX, ANXA6, FBP1, ARPC2, PTPN6, YWHAZ, KPNB1, MACROH2A1, PSMA5, ACSL1, GSTP1, OSTF1, ARHGDIB, CHI3L1, SOD1, ALDOA, CLTC, CA1, S100A4, CHIT1, RAB7A, SLC2A3, LGALS1, ICAM3, VAPA, WIPF1, GNAI2, ATP5F1A, RP2, TPT1, FNBP1, PSMA7, TALDO1, VCP, CAPZA2, CA2, LXN, CAT, UGP2, TYMP, DPP3, ACTN1, CFL1, NPC2, PAICS, CD59, MSN, STMN1, S100A9, CORO1A, ATP6V1E1, HP, RAP2B, RTN3, MYL6, S100A6, PGD, RHOG, MPO, RAC2, CHMP5, NDRG1, CLIC1, CALM2, CBX3, SDCBP, PSME2, CAP1, EHD1, SERPINB1, LYZ, MARCKS, CCT2, EIF2S1, EML4, HSP90AB1, RHOA, SURF4, ATP5F1B, PPIA, PLIN3, GPI, EEF1D, DYNC1H1, PARK7, CAB39L, G6PD, PYGL, LTA4H, GSTO1, EVI2B, GSR, FOLR3, P4HB, HSPA1A, SPCS2, NHERF1, SH3BGRL, QSOX1, HBB, PRDX3, NME1, ANXA1, GMFG, SF3B2, RAB10, PCBP1, APEX1, ACAT2, CALR, TPM3, ACTG1, MYO1F, FLNA, PDIA6, DLST, CSK, HSP90AA1, PGK1, NSF, SEC22B, RAB8A, CANX, IQGAP1, ANXA4, COTL1, PPIB, DEK, GAPDH, HK3, PYGB, SNRPF, CCT3, CTSS, PDIA4, ARPC1B, RAB32, S100A12, ORM1, ANXA2, YWHAB, H2BC17, LCP1, PRKAR1A, NAMPT, PA2G4, RAB31, TXN, PGLS, IFI35, GNA13, SYK, PREP, TPM1, BST1, ARPC3, LDHB, ALOX5AP, PTBP1, PRDX5, PFN1, ALB, MDH1, AKR1B1, CPNE3, MVP, CTSD, ITGAM, DDT, GYG1, FCN1, RPS27A, CAPG, PSMC5, GDI2, NQO2, TPI1, VAMP8, BLVRB, HBD, TWF2, EFHD2, CAMP

Column: pone.0135463.s005.docx-0-Unnamed_0
Caption: by proteomic analysis and corresponding genes defined by microarray in MPNs were presented in **S5 Table**  Comparison of statistically significant protein expression in granulocytes, determined by proteomic analysis, with their counterpart gene expression determined by microarray analysis in CD34+ cells of MPNs.(DOCX)  Click here for additional data file
Genes (263): MCEMP1, ALB, LGALS1, NDRG1, DYNC1H1, GNAI2, ACTG1, CD59, WAS, HNRNPD, HSP90AA1, AZU1, MACROH2A1, EVI2B, CBX3, ICAM3, RPS27A, CA1, ARG1, RNASE3, ACTN4, LCN2, RAP2B, SF3B2, STMN1, ANXA5, PRTN3, TOLLIP, IQGAP1, MDH1, PFN1, HBA2, PSMA7, FCN1, EEF1D, MYO1F, TPM3, DLST, CTSS, VSTM1, BPI, P4HB, HSPA6, MCTS1, ARPC3, YWHAB, CD177, ASRGL1, GMFG, PDIA4, VAMP8, SPCS2, CLC, PAICS, PGK1, CHI3L1, ANXA1, PTPN6, PYGB, CTSG, CCT3, HK3, GSN, CLTC, COTL1, SIGLEC14, FLNA, ANXA4, GSTO1, DEK, PSME2, LXN, EFHD2, EHD1, OLFM4, PSMA5, HBG1, CANX, SEC11A, ARHGDIB, CAND1, TPT1, VAPA, AP1M1, RAB11B, CORO1A, MNDA, TALDO1, ARPC2, ALOX5AP, SERPINB1, MMP8, S100A9, CAB39L, DDT, GSTP1, BLVRB, PLIN3, SYK, CSK, PPP2R1A, FOLR3, LYZ, KRT2, MARCKS, LDHB, YWHAZ, ITGB2, CFL1, APEX1, CAP1, SURF4, PTPN14, HP, HSP90AB1, CTSD, TXN, RNASE2, LCP1, CHIT1, SLC4A1, PGD, TPM1, MPO, EML4, CLIC1, PRKAR1A, NSF, STT3B, RAB8A, TWF2, CALM2, BST1, NME1, RHOA, TLN1, GNA13, RAN, DPP3, ALDOA, ATP5F1B, ANXA3, EIF2S1, SEC22B, NPC2, ARHGDIA, RAC2, ASL, ATP6V1E1, PREP, CALR, AKR1B1, RP2, RAB31, RAB32, HSPA1A, ACSL1, MSN, RNPEP, GDI1, PA2G4, CAMP, AGL, APOBR, RAB10, ITGAM, FBP1, ANXA2, S100A4, RETN, PSMC5, MYH9, PPIB, TF, PLS1, ATG7, H2BC17, ATP5F1A, LTA4H, TKTL1, HBB, PTBP1, PGLYRP1, TES, RTN3, NHERF1, ORM1, ARPC5, PRG3, FERMT3, SNRPF, CAT, S100A12, WIPF1, PRDX3, PDCD6IP, UGP2, S100A6, QSOX1, PRDX5, PPIA, GYG1, GSR, PARK7, GDI2, ANXA6, ARPC1B, CA2, CHMP5, UCHL1, VCP, GAPDH, FCGR3B, PCBP1, MMP9, RAB35, NAMPT, STK4, GLRX, SDCBP, PFKL, GPI, ACAT2, ELANE, KPNB1, MYL6, ORM2, FNBP1, NQO2, MVP, SND1, GLIPR2, LDHAL6B, G6PD, MT-CYB, CAPG, S100A8, LMNB1, MIF, RAB7A, PYGL, PGLS, REEP5, ITGA2B, CPNE2, RHOG, CPNE3, SOD1, TYMP, ENO3, ITGB5, ACTN1, PDIA6, CCT2, TPI1, SLC2A3, OSTF1, IFI35, ENTREP3, HBD, KRT9, CAPZA2, SH3BGRL

Column: pone.0135463.s007.docx-0-Granulocyte
Caption: microarray analyses of them were performed in granulocytes of MPN subjects and presented in **S7 Table**  Gene expression previously determined by proteomic studies in granulocytes of MPNs, analyzed by microarray.(DOCX)  Click here for additional data file
Genes (96): S100A9, PGK1, MYL6, HK3, RAB35, FNBP1, MSN, EEF1D, GNAI2, VAMP8, SDCBP, RAB7A, PTPN6, GAPDH, HSP90AA1, PCBP1, GYG1, ICAM3, CTSG, PTBP1, TXN, H2BC17, TPM3, ACTN1, PFN1, CHI3L1, TALDO1, S100A4, CFL1, PDIA6, ARPC2, HP, PDIA4, HBD, RPS27A, RAC2, CLIC1, YWHAZ, SPCS2, CBX3, PAICS, NAMPT, PSMA7, ARPC3, GSR, KPNB1, ARHGDIB, GSTP1, CANX, ACTN4, CTSD, CORO1A, S100A6, LGALS1, TPT1, PLIN3, LDHB, PRDX5, CPNE3, ORM2, LYZ, DDT, GPI, TF, TPI1, MIF, UGP2, CLTC, SNRPF, LCP1, YWHAB, ENTREP3, PSMA5, ALB, GMFG, FCN1, ORM1, ATP5F1B, ITGA2B, P4HB, HSP90AB1, CALM2, CSK, ALDOA, ANXA2, SH3BGRL, NME1, CHIT1, PPIB, QSOX1, SOD1, NPC2, PPIA, SF3B2, APEX1, ATP5F1A

Column: pone.0135463.s002.docx-0-Genes
Caption: common highly up-regulated and defined genes in CD34+ cells and granulocytes of MPNs, respectively (**S2 Table**)  Genes up-regulated more than 4 fold at least in one of MPN subtypes in CD34+ cells and granulocytes determined by microarray analyses.(DOCX)  Click here for additional data file
Genes (114): HCLS1, TTYH1, STRADB, JAK2, GBP5, XKR9, HOXA4, CALHM6, BNIP3L, UTP23, TNFRSF19, CRELD1, CPPED1, FCER1G, NFE2, KLF2, SAT1, CARD16, HLA-DMA, RIC1, STAT1, HLA-DPA1, HBB, TTC13, PBX4, ATG4C, TSC22D3, KIFBP, PLXNA2, CD52, LPAR2, HLA-DRA, ZNF732, FREM2, KLF6, CCR2, ALOXE3, NFKBIA, HMX1, MAS1, CRABP2, HLA-DRB1, HMGN2, NCF2, HLA-DRB3, HLA-DPB1, UBE2Q1, AFDN, GNPDA1, PCDH1, LCP1, B4GALT6, NEK6, CASP1, HLA-DRB4, USP6NL, MAPK10, HSPA2, RGS2, SANBR, PLEK, MIPOL1, CLEC3B, UNC13C, TRPV1, LAPTM5, S100A9, FCN1, DNASE1, S100A12, PPP1R3F, ZNF91, SRGN, CCDC88A, TAS2R1, MED12L, CTSS, HLA-DQB1, FNDC8, CD48, ORC4, SNCB, ADAM21, HMCN1, PIGZ, CORO1A, S100A8, NPC1, C1orf162, TSPYL4, TYMP, TMEM209, THBS3, JAML, NLRP8, PCYT1A, FPR1, PPBP, DUSP1, ACRV1, TOB1, PF4, ASTN2, LRFN1, UBXN1, HYI, C3orf70, FGL2, SERPINB9, PDPR, RUNX1, GLYR1, MAGEB18, STAB1
